Paper: PMC11800069
Source: Rummagene, which extracts columns of genes from supplementary tables. Genes are given as human symbols even where the study used another organism, and not in the table's order.

Column: or-53-03-08872.nxml-Table_I-Target
Genes (27): ABRACL ARF6 CDCA3 CDK6 CXCL3 DAB2 DUSP6 E2F3 FGF5 FSCN1 KLF5 MAL2 MORC2 MUC1 NUAK1 PAFAH1B2 PSAT1 SERPINE1 SMAD4 SOX2 SOX4 SPATS2 SPOP TAGLN2 TBX15 TNFAIP2 TRPC6
